Paper: PMC7471622 (part 2 of 5)
Source: Rummagene, which extracts columns of genes from supplementary tables. Genes are given as human symbols even where the study used another organism, and not in the table's order.

Column: mmc4.xlsx-beta_cell_aging-Unnamed_15
Caption: Table S4This table contains the lists of genes up- and downregulated in β- and α-cells with aging and the lists of genes driving the pseudotime modules displayed in Figure S1B and E
Genes (236): ABCA9 ABCC9 ABCF3 ACAA1 ACSS2 ADGRA1 ADPRHL1 AIFM2 ALKBH2 AMT ANGPTL2 ANKRD34C ANKRD54 ANPEP ARHGAP24 ARHGEF17 ARMC2 ASCC2 B3GNT7 B4GALT2 BHMT2 BRD9 C11orf65 CAD CAPS2 CASP4 CCDC121 CCDC97 CD274 CDH2 CDIN1 CEL CES4A CFAP300 CFAP43 CFAP91 CHST11 CNKSR2 COLGALT2 CPM CROT CSGALNACT1 CUBN CUZD1 CYP39A1 DCAKD DENND3 DGKA DGKB DIPK1A DIS3L DIS3L2 DISP3 DLEC1 DNAH14 DNAH7 DNASE1L1 DPP4 DTX2 EEIG1 ERBB3 ESRP2 EVA1A EVA1C F11 F2RL1 FAAP100 FAM216A FAS FHIT FHL1 FRMD6 GALM GCG GNB3 GPX3 GREB1 H2AX HECW2 HIBADH HIVEP2 HLA-DQB1 HOXB3 HSF4 HTR2B IFT122 IRX2 ITGA6 ITIH4 JAK3 JMJD4 JPH3 KCNAB2 KCNE4 KCNJ2 KCTD7 KIAA1328 KLHDC3 L3MBTL4 LACC1 LDAF1 LDHB LHFPL2 LMOD3 LRIG2 LRRIQ3 LSAMP MAMLD1 MAP3K7CL MAPK6 MBD5 MCM6 MDFIC MDH1B MMGT1 MPI MRGBP MSH5 MSN NABP1 NIPSNAP3B NLRX1 NPEPL1 NUAK1 ODF2 PACC1 PAH PAPPA2 PAQR3 PCDH10 PCDH9 PCDHB11 PCDHB4 PDE10A PDE7B PDGFD PDZD4 PISD PLCH2 PLPPR4 PON3 PRICKLE2 PRRC1 PRUNE2 PTPDC1 PYGO2 RARRES1 RASGEF1A RBL1 RDH5 REEP2 REG1B REPS2 RFLNB RFX5 RGL1 RGS22 RGS3 RGS5 RIOX2 RNF150 RNF32 RPH3A RPS6KA1 RSPH1 RSPH3 SACS SCN2A SCRG1 SDHAF1 SFT2D3 SFTPA1 SGIP1 SGTB SHISAL1 SIRAL1 SIX3 SLC24A2 SLC44A5 SLC8A1 SMCO4 SMPDL3B SPAG17 SPAG6 SPARCL1 SPEF2 SPIN3 SPOP SPP1 SPRED1 SS18 STAT4 SYCP2 SYNPO TACC2 TCEAL6 TFF3 THADA THEM4 THEMIS2 TICAM2 TMEM117 TMEM130 TMEM39B TNS1 TOGARAM2 TOR3A TRNAU1AP TTC38 USF1 USP3 USP6 VSTM4 XKR4 YAP1 ZBTB48 ZDHHC16 ZKSCAN3 ZNF212 ZNF222 ZNF230 ZNF253 ZNF254 ZNF273 ZNF284 ZNF527 ZNF563 ZNF577 ZNF596 ZNF597 ZNF701 ZNF727 ZNF76 ZNF778 ZNF880 ZSCAN31

Column: mmc4.xlsx-beta_cell_aging-Unnamed_20
Caption: Table S4This table contains the lists of genes up- and downregulated in β- and α-cells with aging and the lists of genes driving the pseudotime modules displayed in Figure S1B and E
Genes (39): A2M ATP2A2 BBLN C1orf56 CCDC85A CCNJ COX15 CYBC1 DHRS13 DNPH1 ECSIT EFCAB5 EIF5A EXT1 FFAR1 GCGR GFOD2 HEBP1 IFI6 IFIT2 IL17RA ITGA2 KIAA0930 MBOAT4 NCS1 PES1 PKN3 PLOD1 PTPRS RAB5C RHBDD3 SHC2 SLC35B4 SLC5A6 ST6GAL1 TAF5 TIAL1 TMUB1 ZNF707

Column: mmc4.xlsx-beta_cell_aging-Unnamed_25
Caption: Table S4This table contains the lists of genes up- and downregulated in β- and α-cells with aging and the lists of genes driving the pseudotime modules displayed in Figure S1B and E
Genes (57): ACBD6 ADAM20 ADGRG1 APOBEC2 ARHGAP24 B3GNT7 BAG6 C5orf63 CD44 CHGB CSNK1G3 CTBP1 DNAH6 DNM3 EXOC6 FERRY3 FIG4 FOXJ2 GCG H1-2 IL17RB KCTD10 KCTD12 KIF3C LRRTM2 LZTFL1 MMGT1 MTMR12 NAB1 NPY NSDHL PBX1 PEG10 PFKP PIK3R4 RAVER2 RBM12B RGL1 SGPP2 SLC17A6 SPATS2L SPP1 SPPL2A SRGAP1 ST3GAL6 SULF2 SYT16 THBD TIGD7 TMBIM1 TMEM163 TRIM9 TTC28 VGF ZDHHC5 ZNF334 ZNF700

Column: mmc4.xlsx-alpha_cell_aging-Table_S4_Lists_of_genes_up_and_down_regulated_in_alpha_cells_with_aging_FC_over_3_FDR_5_only_genes_with_reads_in_more_than_10_of_cells
Caption: Table S4This table contains the lists of genes up- and downregulated in β- and α-cells with aging and the lists of genes driving the pseudotime modules displayed in Figure S1B and E
Genes (312): ABCC9 ACAT2 ADAMTS4 ADARB1 ADM AEBP1 AGT AHR AKIP1 AKR1C3 AMOTL1 AMT ANK3 ANXA1 APOL1 APP ARHGAP18 ARHGAP26 ARHGEF35 ARHGEF38 ARID3B ARL2BP ATG12 ATP9A ATXN10 BAD BAMBI BCAP29 BCL7C BFAR BPNT1 BRD4 C19orf12 C1S C2orf42 CABLES2 CACNA1C CALD1 CAPS CAV2 CCN1 CCN2 CCND2 CCT6B CD9 CD93 CELSR2 CEP170B CEP76 CFAP126 CFAP97 CHL1 COL15A1 COL18A1 COL4A1 COL4A2 COMTD1 COQ2 COQ4 CPAP CPNE8 CRNKL1 CSAD CYB5D2 DBN1 DCAF13 DDAH1 DEFB1 DEGS1 DHDDS DHX40 DIMT1 DMXL1 DNAJC16 DNAJC2 DNAL4 DNMBP ECE1 EDN1 EFEMP2 EHHADH EIF4G1 EIF4G3 ELP6 ENG EPSTI1 ESYT2 ETAA1 ETS2 EVA1C FAM168B FAM53C FAM76A FBXO28 FHIP2B FLT1 FOSB FZD4 G6PC2 GLUL GNAT2 GRAMD2A GRN HAUS7 HDAC9 HMGXB4 HNF1B HNMT HPS6 HS6ST2 IDH1 IFI6 IFITM1 IFT122 IGFBP5 INTS11 IPO7 IRF3 ITGA5 JADE3 JAK1 KBTBD11 KCNJ3 KCNT2 KIAA0930 KLHDC3 LAMA4 LOXL2 LRRC37B LRRC61 MAFF MAGEL2 MAN1A1 MCAT MED23 MEGF8 MGLL MGRN1 MGST1 MIS18A MPHOSPH10 MSN MSTO1 MTMR2 MTMR4 MVD MXD4 MYC MYOF NAGA NBR1 NDUFS2 NEGR1 NEK8 NEMF NFATC2IP NFATC3 NFKBIB NFKBIE NOMO2 NPAS4 NSA2 NT5DC2 NUCKS1 NUDT16 NUP58 OGG1 P3H3 PAAF1 PDE3B PDLIM5 PDPR PELI1 PGAP3 PGBD4 PGGT1B PHC2 PI4KB PIGV PLA2G1B PLAU PLPP3 PM20D2 POFUT4 POLL PPIL6 PPP3CA PPP4R3A PPP6R3 PRDM1 PRKCA PRMT2IP PTAR1 PTEN PUSL1 QDPR RAB11FIP3 RANBP3 RBMS1 RECQL5 REG1B REG3G RGPD2 RGS5 RHCE RMDN1 RNF19A RNF207 RPE RPS23 RRP15 RTL8B RUNX1 RUSC2 SCFD1 SELENOM SENP1 SENP3 SERPING1 SETD4 SFMBT1 SFRP2 SFT2D3 SGPL1 SH3KBP1 SHPK SMARCAD1 SMARCD2 SMPDL3A SMU1 SNRNP27 SNX11 SORD SOX4 SPARC SPPL2B SPRY2 SPTAN1 SRP54 SSH2 ST3GAL6 STAT6 STBD1 STC1 SULT4A1 SUMO4 TAF1L TAF9B TARS3 TCEA1 TCIM TEX261 TFPI TGIF1 THBS1 TIAL1 TIMP3 TINAGL1 TM4SF18 TM6SF1 TM9SF2 TMEM150A TMEM175 TMEM214 TMEM248 TMEM37 TMEM67 TNK1 TOB2 TOM1 TPM1 TPM2 TRAF2 TRAPPC3 TRIM21 TRMT10B TRMT44 TRPC4AP TSC22D1 TSPAN1 TSPO TTC31 UBAC2 UBE4A UBN2 UBXN2A UNC79 USP46 VAMP1 VPS36 VPS52 YPEL3 YTHDF3 ZBTB2 ZBTB35 ZC3H13 ZDHHC13 ZFAND5 ZFAND6 ZMAT1 ZNF135 ZNF175 ZNF217 ZNF404 ZNF470 ZNF518B ZNF574 ZNF660 ZNF711 ZNG1A ZSCAN20 ZXDC

Column: mmc4.xlsx-alpha_cell_aging-Unnamed_5
Caption: Table S4This table contains the lists of genes up- and downregulated in β- and α-cells with aging and the lists of genes driving the pseudotime modules displayed in Figure S1B and E
Genes (307): AAGAB ABCB4 ABCC10 ABI2 ACIN1 ACTR3B ACTR8 ACVR1B ACVR2B ADAM20 ADCK1 AGL AGO4 AKAP6 ALB ALOX12 ANKRD28 ASAP1 ATG4C AUTS2 B3GNT7 B3GNT9 B9D2 BCL2L11 BHMT2 BIRC3 BNIPL BOLA1 BSDC1 BSPRY C21orf91 C22orf42 C6orf120 C9orf40 CAB39L CAD CAMKK1 CARS1 CASP8 CCDC167 CCDC6 CCDC77 CD58 CDAN1 CEP19 CFAP43 CHIC1 CHMP1A CIMIP6 CNTLN COL5A2 COQ8A CPLX1 CPNE4 CPSF1 CREG1 CROT CRP CSGALNACT2 CTRC CTSC CTSK CTSS CUX1 CYP2U1 CYTH3 DCAF17 DCC DDHD1 DDIT4 DDX19B DELE1 DEUP1 DIAPH1 DLK1 DNAH6 DNAJB4 DNTTIP1 DORIP1 DSCAM DVL2 EBF4 ECE2 ECT2 EEIG2 EMC9 EML5 EP400 ERCC8 EXOC2 FAM13A FAM50B FANCM FBXO31 FBXO34 FGD6 FSTL1 FSTL4 FTL FZD5 GALNT10 GALNT14 GAREM2 GCC1 GGACT GJA9 GLRB GLT8D2 GMEB2 GNB4 GPAM GPRIN3 GPT2 GTPBP3 HADH HAPSTR1 HDX HEBP1 HECA IAPP IFI27L1 IL1R2 INS INS-IGF2 INSYN2A INVS ITPR3 ITPRID2 JPH1 KANSL2 KAZN KCNMB3 KCTD7 LACC1 LAD1 LDB1 LDLRAD3 LGALS3 LIPG LPAR1 MAK16 MAML1 MAPKAPK5 MBIP MCM6 MCTP2 MED18 MFAP3L MIF4GD MIS12 MIS18BP1 MMACHC MOSPD1 MOSPD3 MPP3 MRM3 MTSS2 NAV3 NBPF15 NEURL3 NF1 NHEJ1 NIPA1 NIPA2 NKAIN1 NPR2 NQO1 NXT2 ODF2 OGDH ORC5 OTOGL PARD3B PCCA PDE7A PDK1 PECR PGAP2 PHF8 PHGDH PHRF1 PI15 PIK3CB PIR PKP2 PLEKHA2 PLXDC2 POMK POPDC1 PPP2R2C PRG4 PRH2 PRIM1 PRKAB1 PRMT3 PROCR PSAT1 PTGER4 RAB28 RANBP9 RASGRP3 RBBP9 RBM11 RBMX2 RCAN2 RCBTB2 RFESD RHPN1 RNF25 RNLS RTN4IP1 RUNDC3B SAP30L SATL1 SDR42E1 SERINC2 SERPINA6 SFXN5 SGCZ SH3BGR SLC10A1 SLC30A4 SLC37A1 SLC38A1 SLC46A3 SLC4A5 SLC6A17 SLC6A19 SLC7A11 SLCO3A1 SLITRK1 SMAD9 SMG1 SOWAHA SP140L SPEF2 SPIN4 SPMIP2 SPOCK1 SPTLC2 ST6GALNAC2 ST6GALNAC4 STIM1 STK32B TAF12 TAF1A TAX1BP3 TBCEL TDP1 TENM1 TENM2 TGFBI TGIF2 THAP11 TK2 TLCD2 TMEM131L TMEM144 TMEM161B TOP3A TRAF3 TRAM1L1 TREX1 TRIM23 TRIM5 TRIM66 TYW1B UBAC1 UBE4B UBL4A WARS2 WBP11 WDR25 WRAP73 YLPM1 ZBTB47 ZDHHC8 ZFHX2 ZFP28 ZFP91 ZNF100 ZNF112 ZNF236 ZNF263 ZNF304 ZNF317 ZNF334 ZNF350 ZNF383 ZNF418 ZNF419 ZNF440 ZNF449 ZNF461 ZNF502 ZNF540 ZNF558 ZNF674 ZNF697 ZNF749 ZNF763 ZNF764 ZNF772 ZNF850 ZNF860 ZSCAN16 ZWILCH

Column: mmc4.xlsx-alpha_cell_aging-Unnamed_10
Caption: Table S4This table contains the lists of genes up- and downregulated in β- and α-cells with aging and the lists of genes driving the pseudotime modules displayed in Figure S1B and E
Genes (33): ABCC1 ACTC1 AGT AHR ATOSB CD72 CELSR2 DIPK1A IFI6 IFT70A LTBP2 MGST1 MPV17L2 MTCL2 NALF1 OGDHL PDPR PIGV PPFIA3 PPIL6 PPOX RNF212 SETD4 SLC33A2 SPESP1 STK17B TMEM37 TPCN1 TRIM21 WNT5A ZC4H2 ZNF182 ZNF98

Column: mmc4.xlsx-Figure_S1B_scorpius_modules-feature
Caption: Table S4This table contains the lists of genes up- and downregulated in β- and α-cells with aging and the lists of genes driving the pseudotime modules displayed in Figure S1B and E
Genes (82): ABCA9 ADAM20 AGT APBB2 ASL ATP1B1 AVIL BMP5 C1S CAPG CAPN13 CD9 CDH2 CELA3A CELA3B CERS4 CHL1 CMTM8 COL1A1 COL3A1 COL6A3 CPA1 CPA2 CREM CXCL8 DLK1 ECEL1 FABP5 FXYD3 GAPDH GHRL GLRA1 GP2 GSTT1 HERC5 HLA-DQB1 HLA-DRA IFITM3 IGDCC4 IQGAP2 ITPR3 JAKMIP1 KCNT2 KLHL41 LDAF1 MMRN1 MPDZ NFIB NPNT OSTC PCK1 PCP4 PDLIM4 PLA2G4A PLOD1 PON3 PPP2R2B PRDX2 PREX1 PRKAR2B PTGS2 RIIAD1 S100A10 S100A11 S100A16 SCD5 SLC8A2 SNRPB SORBS3 SPARC SPDYE2 SPDYE2B ST3GAL5 SYCN SYNGR4 TESC TGM2 TIMP3 TLL2 TMEM129 TNC ZNF503

Column: mmc4.xlsx-Figure_S1E_scorpius_modules-feature
Caption: Table S4This table contains the lists of genes up- and downregulated in β- and α-cells with aging and the lists of genes driving the pseudotime modules displayed in Figure S1B and E
Genes (40): ADCY1 ANXA1 ASXL3 BGN C1S CD74 CDIN1 CFAP91 CLPS COL1A1 COL1A2 COL3A1 COL6A3 CRP CXCL8 DCHS1 DCN DNER EPCIP FHIP1A FSTL1 LCN2 LGALS1 LUM MMP2 PDE10A PHKA1 PIGR PON3 PYGO2 REEP2 RHOC RND3 SERPINE1 SERPING1 SPARC TFF3 TGFBI TIMP3 ZNF789

Column: mmc5.xlsx-down_wih_age_NB_adult-Table_S5_related_to_Figure_1D_Lists_of_genesets_gene_categories_that_were_found_up_and_down_regulated_during_beta_cell_maturation
Caption: Table S5Related to Figure 1D. Lists of gene sets that were found up- and down-regulated during β-cell maturation
Genes (49): ATP5F1A ATP5MC1 ATP5MC3 ATP5PO ATP6V1E1 ATP6V1F BAD COX10 COX15 COX17 COX4I1 COX6A1 COX7A1 COX7A2 COX8A FABP5 FAU NDUFA1 NDUFA11 NDUFA2 NDUFA7 NDUFAB1 NDUFB2 NDUFB7 NDUFB8 NDUFB9 NDUFS4 NDUFS8 NDUFV2 PSMA6 PSMB3 PSMB6 PSMC4 PSMD8 PSME2 PTGS2 RICTOR RPL10A RPL28 RPL38 RPLP2 RPS13 RPS15 RPS19 RPS24 RPS5 TCIRG1 UQCR11 UQCRQ

Column: mmc5.xlsx-down_wih_age_NB_adult-Unnamed_1
Caption: Table S5Related to Figure 1D. Lists of gene sets that were found up- and down-regulated during β-cell maturation
Genes (58): ACTA2 ADAM17 ADCY5 BIRC3 CAV1 CCND2 CLEC11A CLU COL16A1 COL1A2 CTSS CTTN CXCL1 CXCL2 CXCL5 DBI EGFR EHD1 ELF3 EXT1 GADD45G GBP3 IFIT3 IL32 INSR ITGA5 ITGB1 JAG1 JUNB LAMB3 LAMC2 LGALS3 MARCKSL1 MGST1 MVP NFKB2 NFKBIA NME1 NR5A2 PLAU PLD3 PMAIP1 PSME2 PTGS2 RELB RHOB RPS13 SERPINB8 SOD2 TAGLN TAPBP THBS2 TM4SF1 TNC TNFAIP2 TNFAIP3 TNFRSF11B WNT5A

Column: mmc5.xlsx-down_wih_age_NB_adult-Unnamed_2
Caption: Table S5Related to Figure 1D. Lists of gene sets that were found up- and down-regulated during β-cell maturation
Genes (66): AFMID ANO6 ANXA2 ATP1B1 B4GALT1 CA2 CAV2 CCDC167 CD44 CFTR CLDN1 CNN3 CXCL1 CXCL6 DSC2 ENG FAM3B FRMD8 FXYD2 GBP3 HOMER2 ITGA5 KRT19 KRTCAP3 LAD1 LAMB3 LAMC2 LDAF1 LDHA LGALS3 LMO7 MAP4K4 MT1F MYL12B NCOA7 NECTIN4 NME7 NOTCH2 PDLIM3 PIK3AP1 PLPP2 PPIC PROM1 RBM8A RBP1 RPL39L S100A11 S100A13 S100A14 S100A16 S100A6 SH3BGRL3 SLC15A1 SLC28A3 SLC38A1 ST14 TCN1 TFPI2 TGIF1 TM4SF1 TMSB10 TNFAIP2 TRPC4AP TSPAN8 TSPO VNN1

Column: mmc5.xlsx-down_wih_age_NB_adult-Unnamed_3
Caption: Table S5Related to Figure 1D. Lists of gene sets that were found up- and down-regulated during β-cell maturation
Genes (71): ACTA2 ADAM19 AKAP13 AMOTL1 ANO6 ARPC2 AXL C1orf54 CALU CAV1 CD276 CKS2 CNN2 COL1A2 COL5A1 CRISPLD2 DKK3 EMP3 ENG EPS8 FAM114A1 FAP FAT1 GBP1 GLIPR2 GPC6 INSR ITGA2 ITGA5 JAG1 KDELR3 LAMB1 LUM MECOM MFAP2 MFAP4 MGP MGST1 MSC MT2A MYC NOTCH2 NRP1 PDLIM7 PLOD1 PLPP1 PTPRE PXDN RAB34 RCN3 RNF24 RRAS RUNX1 S100A16 SELENOM SERPINH1 SLC16A1 SLC1A5 SULF1 TAGLN TCEAL7 THBS2 TMEM45A TMEM98 TMSB10 TNFAIP6 UACA WNT5A WWTR1 ZNF532 ZYX

Column: mmc5.xlsx-down_wih_age_NB_adult-Unnamed_4
Caption: Table S5Related to Figure 1D. Lists of gene sets that were found up- and down-regulated during β-cell maturation
Genes (36): ABCF1 BACE2 CD276 EIF1 EIF3F EIF3I EIF5A FARSB GHSR IGF2BP2 INHA MRPL3 MRPL51 MRPL52 MRPS24 NACA PABPC4 RPL13 RPL18 RPL18A RPL19 RPL23A RPL27A RPL28 RPL29 RPL35 RPL38 RPL41 RPL8 RPS10 RPS11 RPS19 RPS5 RRBP1 SEPSECS TUFM

Column: mmc5.xlsx-down_wih_age_NB_adult-Unnamed_5
Caption: Table S5Related to Figure 1D. Lists of gene sets that were found up- and down-regulated during β-cell maturation
Genes (28): COX10 COX15 COX4I1 COX6A1 COX7B COX7C COX8A NDUFA1 NDUFA11 NDUFA2 NDUFA7 NDUFA9 NDUFAB1 NDUFB11 NDUFB2 NDUFB7 NDUFB8 NDUFB9 NDUFC2 NDUFS4 NDUFS5 NDUFS8 NDUFV2 NDUFV3 UQCR10 UQCR11 UQCRC1 UQCRQ

Column: mmc5.xlsx-down_wih_age_NB_adult-Unnamed_6
Caption: Table S5Related to Figure 1D. Lists of gene sets that were found up- and down-regulated during β-cell maturation
Genes (25): BLNK CELA3A CELA3B CLPS CPA1 CPA2 CPB1 CTRB1 CTRB2 CTRC GP2 IL32 KLK1 MECOM MGST1 PABPC4 PNLIPRP1 PRSS1 PRSS2 PRSS3 PRSS8 RRBP1 SPINK1 SYCN YBX3

Column: mmc5.xlsx-down_wih_age_NB_adult-Unnamed_7
Caption: Table S5Related to Figure 1D. Lists of gene sets that were found up- and down-regulated during β-cell maturation
Genes (40): ACTA2 CALU CAPG CD44 COL16A1 COL1A2 COL5A1 CXCL1 CXCL6 CXCL8 EMP3 FAP FLNA IL32 ITGA2 ITGA5 ITGB1 LAMA2 LAMA3 LAMC2 LUM MEST MGP NOTCH2 PDLIM4 PLOD1 PPIB PRSS2 RGS4 RHOB SCG2 SERPINH1 TAGLN TFPI2 TGM2 THBS2 TNC TNFAIP3 TNFRSF11B WNT5A

Column: mmc5.xlsx-down_wih_age_NB_adult-Unnamed_8
Caption: Table S5Related to Figure 1D. Lists of gene sets that were found up- and down-regulated during β-cell maturation
Genes (17): FABP5 FAP FSTL5 FXYD3 GPC6 KLHL41 LMCD1 MAP7D3 MBOAT4 NPNT PDK4 RGS4 SLC22A17 SMOC1 SYNGR4 TM4SF4 TTR

Column: mmc5.xlsx-down_wih_age_NB_adult-Unnamed_9
Caption: Table S5Related to Figure 1D. Lists of gene sets that were found up- and down-regulated during β-cell maturation
Genes (151): ACTA1 ACTA2 ADAM17 AGT AHI1 AKAP13 AKR1C2 AKR1C3 ANO6 ARID5B ARRDC3 ASB2 ATP2A2 B4GALT1 B9D1 BBS5 BMPR1B BSG CA2 CALR CAV1 CAV2 CCDC40 CD44 CDC42 CLDN3 CNFN CNN3 COL5A1 CSNK2B CTSZ DDR1 DLL4 DNPH1 DSG2 DUOX2 EDNRB EGFR ELF3 ENAM ENG EPHA2 EPHA4 EXT1 EYA2 EYS EZH2 EZR F11R FABP5 FLNA FREM2 FZD7 GAP43 GHSR GNAS GPC3 GPLD1 GRB2 HEY1 HGF HSBP1 HYAL1 HYAL3 INSR ISL1 ITGA2 ITGA5 ITGB1 JAG1 JUNB KAT2A KIF26B KLF4 KLHL41 LAMA3 LAMB1 LAMB3 LAMC2 LARGE1 LATS2 LDB2 LEF1 LGALS3 LHFPL5 LRP5 LRTOMT LUM MBD3 MEST MET MGP MKS1 MSC MYC MYH7 MYL6 NACA NAMPT NDUFV2 NECTIN1 NFATC4 NFIB NINJ1 NOTCH2 NPNT NR5A2 NRP1 NRP2 PAX6 PDGFA PDGFB PGF PKM PLA2G4A PLAU PLOD1 PPP1CA PRICKLE1 PRKD2 PROM1 PTGS2 PTK7 PTPRS RAP2B RBP4 RHOB RPL38 RPS7 RUNX1 SEMA3A SEMA3D SERPINH1 SIDT2 SLC39A13 SOX11 SRC ST14 STS SULF1 TAGLN TAGLN2 TGM2 TIPARP TJP2 TM4SF4 TNC VDR VIL1 WNT5A WWTR1

Column: mmc5.xlsx-down_wih_age_NB_adult-Unnamed_10
Caption: Table S5Related to Figure 1D. Lists of gene sets that were found up- and down-regulated during β-cell maturation
Genes (22): ADSL APEX1 BMPR1B CA2 CD36 ECH1 ECI2 FABP5 GSTZ1 HSP90AA1 IDH3G IL4I1 LDHA MDH2 MIF ODC1 OSTC PDHB PSME1 PTS RAP1GDS1 VNN1

Column: mmc5.xlsx-down_wih_age_NB_adult-Unnamed_11
Caption: Table S5Related to Figure 1D. Lists of gene sets that were found up- and down-regulated during β-cell maturation
Genes (12): ADAM17 CD44 DLL4 FOSL1 HEY1 JAG1 LRP5 NOTCH2 PSENEN RNF7 SIRT2 STK25

Column: mmc5.xlsx-down_wih_age_NB_adult-Unnamed_12
Caption: Table S5Related to Figure 1D. Lists of gene sets that were found up- and down-regulated during β-cell maturation
Genes (49): ABCF1 ANO6 AOX1 APOL2 APOL3 AXL B4GALT1 BLNK BMPR1B CAMK4 CD27 CXCL1 CXCL2 CXCL3 CXCL5 CXCL6 CXCL8 ELF3 F11R FFAR2 HYAL1 HYAL3 IL17RE IL1RAP IL24 IL36R IL5RA MIF NFATC4 NFKB2 NTRK2 PARK7 PRDX5 PRKCZ PRKD1 PTGS1 PTGS2 REL RELB RIPK2 SCG2 STAB1 TNFAIP3 TNFAIP6 TNFRSF10D TNFRSF11B TNFRSF9 VNN1 ZC3H12A

Column: mmc5.xlsx-down_wih_age_NB_adult-Unnamed_13
Caption: Table S5Related to Figure 1D. Lists of gene sets that were found up- and down-regulated during β-cell maturation
Genes (34): ARAP2 ARHGEF38 BARD1 BTN3A1 CAMK1G CCDC141 CIMIP2A CLTRN EPHA4 FXYD3 HIF3A HSPA8 KCNT2 LPAR1 MKI67 MOB3B MT1E MT1G MT1X NR5A2 NRM NYNRIN OAS3 PKHD1 PLK3 PRKD1 PTGFR RGS12 S100B TLCD2 TMPRSS6 TNC TULP2 ZNF704

Column: mmc5.xlsx-up_with_age_NB_adult-Table_S5_related_to_Figure_1D_Lists_of_gene_sets_that_were_found_up_and_down_regulated_during_beta_cell_maturation
Caption: Table S5Related to Figure 1D. Lists of gene sets that were found up- and down-regulated during β-cell maturation
Genes (22): ADCYAP1 ANO5 ANTXR1 BHLHE41 BMP5 FGD4 G6PC2 GSN ING2 ITPR3 MIS18A NPTX2 PIPOX PLCB4 PRUNE2 SCD SCD5 SHISAL2B SYT7 TFF3 TIMP2 ZFP36L2

Column: mmc5.xlsx-up_with_age_NB_adult-Unnamed_1
Caption: Table S5Related to Figure 1D. Lists of gene sets that were found up- and down-regulated during β-cell maturation
Genes (20): ADCYAP1 ANKRD34C ANO5 BMP5 CDKN2B DNM3 EDA2R GYG2 IGFBP3 LSAMP MARS2 NPTX2 ONECUT2 PON3 RORB SCN2A SIX2 SIX3 SYT9 WSCD1

Column: mmc5.xlsx-down_with_age_Toddler_adult-Table_S5_related_to_Figure_1D_Lists_of_gene_sets_gene_categories_that_were_found_up_and_down_regulated_during_beta_cell_maturation
Caption: Table S5Related to Figure 1D. Lists of gene sets that were found up- and down-regulated during β-cell maturation
Genes (31): ATP5F1A ATP5MC1 ATP5MC3 ATP5MG ATP6V1F COX10 COX15 COX17 COX6A1 COX7A2 COX8A FAU NDUFA1 NDUFB8 NDUFS8 NDUFV2 PSMA6 PSMB2 PSMB6 RICTOR RPL10A RPL17 RPL30 RPL38 RPS13 RPS18 RPS19 RPS2 RPS3 RPS8 TCIRG1

Column: mmc5.xlsx-down_with_age_Toddler_adult-Unnamed_1
Caption: Table S5Related to Figure 1D. Lists of gene sets that were found up- and down-regulated during β-cell maturation
Genes (63): ACTA2 ADCY5 AEBP1 ARHGDIB B2M C3 CDH11 CFB CLEC11A COL16A1 COL1A2 CRYAB CTSB CTSS CXCL1 CXCL2 DBI DCN ELF3 EMP1 EXT1 FTH1 GBP3 GPX4 IFIT3 IGF2 IL17RB INSR ITGA5 JAG1 JUNB LAMB3 LAMC2 LCN2 MARCKSL1 MGST1 MMP10 MMP14 MMP2 NFKB1 NFKB2 NFKBIA NQO1 PLAU PLXNB2 RELB RHOB RND3 RNF31 RPS13 RPS3 SERPINB2 SERPINB8 SQSTM1 TAGLN TAPBP TGFBR2 THBS2 TM4SF1 TNC TNFAIP3 WLS WNT5A

Column: mmc5.xlsx-down_with_age_Toddler_adult-Unnamed_2
Caption: Table S5Related to Figure 1D. Lists of gene sets that were found up- and down-regulated during β-cell maturation
Genes (51): AFMID ANO6 CA2 CD151 CD74 CFTR CLDN1 CRYAB CXCL1 DSC2 ENG FXYD2 GBP3 GGT1 GJA1 HNF1B ITGA5 KLF5 KRT19 KRT7 KRTCAP3 LAMB3 LAMC2 LCN2 MYOF NECTIN4 NFIB NOTCH2 PIK3AP1 PLPP2 PPIC PROM1 PTPRF RBM8A RPL39L S100A11 S100A16 S100A6 SCTR SH3BGRL3 SLC28A3 SLC38A1 TAF5 TCN1 TGFBR2 TGIF1 TM4SF1 TMSB10 TRPC4AP TSPAN8 VNN1

Column: mmc5.xlsx-down_with_age_Toddler_adult-Unnamed_3
Caption: Table S5Related to Figure 1D. Lists of gene sets that were found up- and down-regulated during β-cell maturation
Genes (85): A2M ACTA2 ADAM19 AEBP1 AHNAK AKAP13 AMOTL1 ANO6 ANXA1 ARHGDIB AXL C1S C1orf54 CAVIN1 CD248 CDH11 CKS2 CNN2 COL12A1 COL1A2 COL5A1 CRISPLD2 CTSB CYBRD1 DCN DKK3 EMP1 EMP3 ENG FAP FBN1 FCER1G GJA1 GLIPR2 GPX8 HSD11B1 IFITM1 INSR ITGA2 ITGA5 ITGB5 JAG1 LAMB1 LGALS1 LUM MECOM MGST1 MMP14 MMP2 MSC MYH9 MYOF NOTCH2 NQO1 PDLIM7 PHLDA1 PLOD1 PMP22 PXDN RND3 RNF24 RRAS RUNX1 S100A16 SLC16A1 SMIM3 SPARC SPHK1 TAGLN TCEAL7 TDO2 TGFB1I1 TGFBI TGFBR2 THBS2 THY1 TMEM98 TMSB10 TNFAIP6 TPBG UACA WNT5A WWTR1 XAF1 ZYX

Column: mmc5.xlsx-down_with_age_Toddler_adult-Unnamed_4
Caption: Table S5Related to Figure 1D. Lists of gene sets that were found up- and down-regulated during β-cell maturation
Genes (22): EIF3F EIF5A HSPB1 KRT7 MAST2 RPL13 RPL18 RPL18A RPL19 RPL23A RPL27A RPL29 RPL30 RPL31 RPL34 RPL38 RPS11 RPS12 RPS19 RPS2 RPS27 RPS3

Column: mmc5.xlsx-down_with_age_Toddler_adult-Unnamed_5
Caption: Table S5Related to Figure 1D. Lists of gene sets that were found up- and down-regulated during β-cell maturation
Genes (11): COX10 COX15 COX6A1 COX7B COX7C COX8A NDUFA1 NDUFB8 NDUFS5 NDUFS8 NDUFV2

Column: mmc5.xlsx-down_with_age_Toddler_adult-Unnamed_6
Caption: Table S5Related to Figure 1D. Lists of gene sets that were found up- and down-regulated during β-cell maturation
Genes (8): C3 HSPB1 MECOM MGST1 PRSS1 PRSS8 TC2N YBX3

Column: mmc5.xlsx-down_with_age_Toddler_adult-Unnamed_7
Caption: Table S5Related to Figure 1D. Lists of gene sets that were found up- and down-regulated during β-cell maturation
Genes (39): ACTA2 CAPG CDH11 COL12A1 COL16A1 COL1A2 COL5A1 COL7A1 CXCL1 CXCL8 DCN EMP3 FAP FBN1 FLNA GJA1 ITGA2 ITGA5 ITGB5 LAMC2 LGALS1 LUM MMP14 MMP2 MXRA5 NOTCH2 PLOD1 PMP22 PPIB RHOB SGCB SPARC TAGLN TGFBI THBS2 THY1 TNC TNFAIP3 WNT5A

Column: mmc5.xlsx-down_with_age_Toddler_adult-Unnamed_8
Caption: Table S5Related to Figure 1D. Lists of gene sets that were found up- and down-regulated during β-cell maturation
Genes (5): CRYBA2 FAP MUC13 SPTSSB TM4SF4

Column: mmc5.xlsx-down_with_age_Toddler_adult-Unnamed_9
Caption: Table S5Related to Figure 1D. Lists of gene sets that were found up- and down-regulated during β-cell maturation
Genes (102): ACTA2 ACVR1B ADA AKAP13 AKR1C2 AKR1C3 AKT1 ANO6 ANXA1 BAX BNC2 BSG CA2 CALR CCDC40 CD63 CDC42 CEACAM1 CLDN3 COL12A1 COL5A1 COL7A1 CTSB DCN DLL4 DNPH1 DSP EGR2 ELF3 EMP1 ENG EXT1 EZR FLNA GJA1 GJC1 GRB2 HEY1 HNF1B INSR ITGA2 ITGA5 ITGB5 JAG1 JUNB KAT2A KDF1 KLF5 KRT17 LAMB1 LAMB3 LAMC2 LRP5 LUM MEF2C MET MMP14 MMP2 MSC MYL6 NDUFV2 NFIB NLE1 NOTCH2 NR0B1 ONECUT1 PALB2 PDGFRA PFN1 PGF PKM PLAU PLOD1 PLXNA1 PLXNB2 PPL PROM1 RBP4 RHOB RPL38 RPS7 RUNX1 SEMA3E SGCB SH3PXD2B SOD1 STS TAGLN TAGLN2 TGFB1I1 TGFB2 TGFBI TGFBR2 THY1 TIPARP TM4SF4 TNC VASP VIL1 WLS WNT5A WWTR1

Column: mmc5.xlsx-down_with_age_Toddler_adult-Unnamed_10
Caption: Table S5Related to Figure 1D. Lists of gene sets that were found up- and down-regulated during β-cell maturation
Genes (23): ARAP2 ATP6V1G2 BARD1 CLTRN ERO1B H2AC11 HCN3 HFE HSPA1B HSPA8 KCNT2 MOB3B MT1G NRM OAS3 PNPLA7 PRC1 PRKD1 STON1-GTF2A1L TLCD2 TNC VANGL1 VASP

Column: mmc5.xlsx-up_with_age_Toddler_adult-Table_S5_related_to_Figure_1D_Lists_of_gene_sets_that_were_found_up_and_down_regulated_during_beta_cell_maturation
Caption: Table S5Related to Figure 1D. Lists of gene sets that were found up- and down-regulated during β-cell maturation
Genes (16): ANKRD34C GPX3 KCNE4 LSAMP PDE10A PON3 PRICKLE2 SCN2A SGIP1 SHISAL1 SIX3 SMPDL3B SPAG6 SYNPO XKR4 ZNF727

Column: mmc5.xlsx-down_with_age_Adolescent_adult-Table_S5_related_to_Figure_1D_Lists_of_gene_sets_that_were_found_up_and_down_regulated_during_beta_cell_maturation
Caption: Table S5Related to Figure 1D. Lists of gene sets that were found up- and down-regulated during β-cell maturation
Genes (21): ATP2A2 BBLN CCNJ COX15 CYBC1 DNPH1 ECSIT EFCAB5 EIF5A EXT1 GFOD2 IL17RA ITGA2 MBOAT4 NCS1 PES1 PLOD1 SLC35B4 SLC5A6 ST6GAL1 YWHAE

Column: mmc5.xlsx-down_with_age_Adolescent_adult-Unnamed_1
Caption: Table S5Related to Figure 1D. Lists of gene sets that were found up- and down-regulated during β-cell maturation
Genes (23): A2M BBLN CCNJ COX15 DNPH1 ECSIT EFCAB5 EIF5A EXT1 FFAR1 FTH1 GFOD2 HEBP1 IL17RA ITGA2 PLOD1 RAB5C SLC35B4 SLC5A6 ST6GAL1 TAF5 TIAL1 YWHAE

Column: mmc5.xlsx-up_with_age_Adolescent_adult-Table_S5_related_to_Figure_1D_Lists_of_gene_sets_that_were_found_up_and_down_regulated_during_beta_cell_maturation
Caption: Table S5Related to Figure 1D. Lists of gene sets that were found up- and down-regulated during β-cell maturation
Genes (7): ADGRG1 CHGB CPE MMGT1 NPY PEG10 VGF

Column: mmc5.xlsx-up_with_age_Adolescent_adult-Unnamed_1
Caption: Table S5Related to Figure 1D. Lists of gene sets that were found up- and down-regulated during β-cell maturation
Genes (5): ADGRG1 DNM3 H1-2 PEG10 VGF

Column: mmc9.xlsx-Table_S9-Table_S9_related_to_Figure_5B_Lists_of_genesets_gene_categories_that_were_found_up_and_down_regulated_in_T2D_as_compared_with_adult_non_diabetic_alpha_cells
Caption: Table S9Related to Figure 5B. Lists of gene sets that were found up- and downregulated in T2D as compared with adult non-diabetic α-cells
Genes (108): ADAMTS4 AGT AHR AKR1C3 AMT ANK3 ANXA1 ARHGAP18 ARHGAP26 ARL2BP BAD BRD4 C1S C2orf42 CCN2 CD93 CELSR2 COL15A1 COMTD1 COQ2 CPAP CYB5D2 ECE1 EDN1 EFEMP2 EIF4G1 ENG ETAA1 ETS2 EVA1C FAM168B FAM53C FLT1 FOSB GRAMD2A GRN HAUS7 HDAC9 HNMT HS6ST2 IFITM1 IFT122 INTS11 IRF3 KBTBD11 KIAA0930 LAMA4 LRRC61 MAGEL2 MAN1A1 MED23 MGST1 MSN MVD MXD4 MYOF NEGR1 PDPR PGBD4 PIGV PLPP3 POLL PPIL6 PRDM1 PRKCA PRMT2IP RANBP3 RBMS1 RECQL5 REG3G RNF19A RTL8B SELENOM SENP3 SETD4 SFMBT1 SFRP2 SMARCD2 SNX11 SOX4 SPARC SSH2 STAT6 STC1 SUMO4 TARS3 THBS1 TIMP3 TINAGL1 TMEM150A TMEM214 TMEM248 TMEM37 TPM1 TPM2 TRAF2 TRAPPC3 TRMT10B TRPC4AP TSPO TTC31 USP46 VAMP1 VPS52 ZBTB35 ZMAT1 ZNF217 ZNF574

Column: mmc9.xlsx-Table_S9-Unnamed_1
Caption: Table S9Related to Figure 5B. Lists of gene sets that were found up- and downregulated in T2D as compared with adult non-diabetic α-cells
Genes (47): ABCC3 AMBP ATF3 ATP5PF BICC1 CASP1 CCN2 CD151 COX7B CTNNB1 CTSD DAB2 EDN1 EIF5A ENG FXYD2 GBP3 GMNN GPR39 HLA-B HLA-DRA HLA-DRB1 ITGB6 KLF5 KRT7 KRT8 LYPD1 MYOF PDLIM3 PIK3AP1 PINK1 PMEPA1 S100A10 S100A11 SDC4 SERPINA1 SGK1 SOX4 STAT6 TES TFPI2 TINAGL1 TMSB10 TMSB4X TPM1 WFDC2 ZNF217

Column: mmc9.xlsx-Table_S9-Unnamed_2
Caption: Table S9Related to Figure 5B. Lists of gene sets that were found up- and downregulated in T2D as compared with adult non-diabetic α-cells
Genes (51): ADAM19 ADAMTS4 AEBP1 AFAP1L2 AHR ANXA1 ARPC2 AXL C11orf96 C1S CD276 COL15A1 DCN ECM1 EMP1 EPS8 FADS2 FAS FHL2 FKBP10 FN1 GNG11 GPNMB ID3 IFITM1 IFITM3 KCNE4 LAMA4 LGALS1 MGP MSN MSRB3 MXRA8 MYC PLEKHO1 PMP22 PPIC PRDM1 RBMS1 SERPINE1 SERPINF1 SFRP2 SLC1A5 SPARC SRPX2 STC1 STK17B TIMP3 TPM2 VCAN WNT5A

Column: mmc9.xlsx-Table_S9-Unnamed_3
Caption: Table S9Related to Figure 5B. Lists of gene sets that were found up- and downregulated in T2D as compared with adult non-diabetic α-cells
Genes (28): ABCC3 ADAMTS4 AEBP1 BDKRB2 CASP1 CFB CLU CXCR4 DCN EMP1 FAS FLT1 GBP3 GPX4 GRN HLA-B ID1 IL32 KRT8 MGST1 NFKBIA PRKCA RAB32 RXRA SERPINE1 SOD2 TIMP3 WNT5A

Column: mmc9.xlsx-Table_S9-Unnamed_4
Caption: Table S9Related to Figure 5B. Lists of gene sets that were found up- and downregulated in T2D as compared with adult non-diabetic α-cells
Genes (65): AGPAT2 ALOX5 ANXA1 APRT ARF1 ARHGAP17 ATP13A2 ATP6V0C CALM3 CD93 CDC50A CHGA CLU CST3 CSTB CTSA CTSD CYB5R3 DDI2 DOC2A ECM1 EEF2 EXPH5 FGB FN1 GRIN3A GRN GSK3B GSN IMPDH1 LYZ MGST1 MIF NME2 NPC2 PDAP1 PECAM1 PFN2 PTAFR QPCT RAB11B RAB25 RAB3A RAB5C RAC2 REST S100A11 SCCPDH SCG3 SDC4 SERPINA1 SERPINE1 SLC44A2 SPARC STX4 SVIP SYTL5 THBS1 TIMP3 TLR2 TMSB4X TRAPPC1 VAMP1 VAMP3 VPS18

Column: mmc9.xlsx-Table_S9-Unnamed_5
Caption: Table S9Related to Figure 5B. Lists of gene sets that were found up- and downregulated in T2D as compared with adult non-diabetic α-cells
Genes (27): APLP1 CCN2 DAB2 DCN DPYSL3 ECM1 EFEMP2 FAS FGF2 FN1 IL32 LGALS1 MGP PFN2 PMEPA1 PMP22 SDC4 SERPINE1 SGCD SPARC TFPI2 THBS1 TIMP3 TPM1 TPM2 VCAN WNT5A
